Paper: PMC10351453
Gene lists read by software from the paper's tables and supplementary files (Rummagene). Names were converted to human gene symbols, whatever the organism studied; row order is not kept.

Column: TACS_27_2234986.pdf-2-Target
Genes (5): HK2 PFKFB3 GAPDH PGK1 SLC2A1
